Paper: PMC4289115 (part 3 of 16)
Source: Rummagene, which extracts columns of genes from supplementary tables. Genes are given as human symbols even where the study used another organism, and not in the table's order.

Column: NIHMS636733-supplement-1.xlsx-Supplementary_Table_7-Unnamed_49
Caption: We searched publically available databases, published reports, and our unpublished sequencing data (**Supplementary Table 1**)
Genes (126): AKAP17A ANAPC5 ANKRD12 APC APLN ARL5A ARRDC4 ASB13 ATM ATOX1 ATP5F1B ATP5MF ATPAF2 ATXN1 BAIAP2 BCL6 BIRC2 BNIP3L BOLA2 C5orf24 CAMK2B CAND1 CASP7 CCDC50 CDC27 CDC7 CDK1 CDK4 CELF2 CENPA CENPI CEP15 CGREF1 CHEK1 CHRNA3 CHST8 CIB1 CIC CLCA2 CLPS COIL COMMD8 CPE CRABP2 CRBN CREG1 CRLF1 CTDP1 CTNNBL1 DBNDD2 DDIT4 DENND1C DHX9 DKK1 DOHH DPP6 E2F1 ECH1 EEIG1 EFNB2 EPHA4 ESR2 ETS2 ETV1 EXOSC1 FAM174B FANCC FANCI FAXDC2 FCHO1 FERRY3 FGF12 FGF21 FKBP11 FRAT2 FRMD1 GABARAPL1 GADD45G GAP43 GAS1 GCGR GCH1 GCNT3 GFI1 GJA8 GNAI1 GON7 GRM2 GSPT1 GTF3C4 HDAC9 HGF HLA-DRB5 IFI30 KIF2A KLF7 LARS2 LDHA LGALS1 MAP3K8 MAP4K3 MDFI ME2 NFATC2 NPAS3 PDK4 PIK3CA PNISR PRAME PRMT5 SFTPD SLC12A4 SLC13A3 SLC28A1 SMPDL3B SNAP23 SP110 TERT TNXB TRIB3 TRIP12 TRPM2 TYMS UBQLN2 USP11 ZC2HC1C

Column: NIHMS636733-supplement-1.xlsx-Supplementary_Table_7-Unnamed_50
Caption: We searched publically available databases, published reports, and our unpublished sequencing data (**Supplementary Table 1**)
Genes (123): AKAP8L ANKLE2 ANKRD26 APEX1 APLP1 ARMC10 ASNS ASXL1 ATP13A2 ATP5F1C ATP5F1D ATP5IF1 ATP5MG AZI2 BARD1 BBLN BET1L BIRC3 BOP1 BRWD1 CA12 CAMKV CAPN7 CAT CD274 CDCA4 CDCA8 CDK6 CENPI CENPM CFLAR CHEK2 CHN1 CHRM2 CKB CLASRP CLDN16 CLSTN2 CNKSR3 COL13A1 COXFA4L3 CPE CRABP1 CREBBP CREBRF CRELD2 CSGALNACT1 CUL3 CUTC CUX1 DDN DEPTOR DHRS7 DLC1 DOCK2 DR1 DRD2 E2F4 EIF4B ELL EPHA6 ETV4 EXOSC7 FANCD2 FASTKD1 FCGR2B FGF13 FGF22 FGFR3 FMO2 FNBP1L FUT5 FZD2 GAMT GDE1 GDNF GFOD1 GHRH GKN1 GLRA2 GLRX GPC3 HAAO HEXIM1 HHIP HIF1A HLA-E HMCES HMCN1 IFI44 KLHL24 LAP3 LDLR LITAF LRPPRC LTO1 MAPKAPK5 MATN2 MRC1 MSMO1 NRP1 PIK3IP1 PLEKHF1 PRKAR2A PRUNE2 PTMA RETREG3 SLC22A11 SLC3A2 SLC4A4 SOX4 SPOCK1 SPRING1 SPRY1 SRPRA TENT5C TSC1 TST TUBAL3 UBE2S UFM1 UGDH WIPF2

Column: NIHMS636733-supplement-1.xlsx-Supplementary_Table_7-Unnamed_51
Caption: We searched publically available databases, published reports, and our unpublished sequencing data (**Supplementary Table 1**)
Genes (124): ADGRD2 AKR1C3 ANKRD26 ANP32A APLP2 APP ARMC8 ASPHD2 ATAD3A ATP5F1E ATP5ME ATP5PF ATP5PO AZIN1 B3GLCT BBS2 BEX2 BLMH BPY2 BTD CA2 CAMK2N1 CAPZA2 CAV1 CBL CCNP CDC25A CDK1 CDK6 CDKN2A CENPM CENPV CHD3 CHRNG CISD1 CLCA2 CLDN8 CLUL1 CMKLR1 CNOT3 COL11A1 CRKL CRLS1 CRTC3 CSNK1D CTPS2 CUEDC1 CUL4B CUX2 CYP2E1 DHCR7 DHTKD1 DLG5 DPYSL2 DSTN DTNB ECE2 EIF4G2 ENPP2 EPHB1 ETV5 FAM153A FAM20C FAM219B FANCE FARP1 FCER1A FGGY FGL2 FKBP1A FKTN FMO3 FOLR2 FOXF2 FTH1 G0S2 GDNF GDPD2 GIPC1 GJA1 GLDC GLRX GLYAT GNGT2 GPR4 GTF2I H2AC6 H2BC21 HLA-F HOXB8 HS2ST1 IFIT1 LARP6 LDLRAP1 LETMD1 MAP4K4 MBD5 MEX3D MT2A MVK NIBAN1 NOL4L OGA OSBPL10 PGCKA1 PI4KB PLAUR PLPP3 PSMG1 PTGS2 RAB40C SLC22A4 SLC6A12 SORT1 SQSTM1 SRI TFDP1 TGFB1 TTC38 UCK2 UPF3B XBP1 XPO1 ZMIZ1

Column: NIHMS636733-supplement-1.xlsx-Supplementary_Table_7-Unnamed_52
Caption: We searched publically available databases, published reports, and our unpublished sequencing data (**Supplementary Table 1**)
Genes (121): AKT1 ANP32A ANP32B APP APPL1 ARRB1 ASS1 ATAD3B ATP5MC2 ATP5MG AZGP1 B3GNT5 BAK1 BCLAF1 BEX4 BMI1 BRCA1 C3 CA4 CARD8 CAST CAV2 CCDC9 CDC42BPA CDK2 CDR2 CDX2 CENPN CENPW CHEK1 CIITA CKAP2 CLDN4 CMKLR1 CNTLN CNTROB COL15A1 COL9A3 CRYZL1 CSNK2A1 CSTF3 CSTPP1 CTSD CUX1 CXADR CXCL1 CYB5B DACH1 DBI DMAC2L DNAJC12 DSC2 DST DUSP7 EEF2 EHD1 ENTPD1 EPCAM EPHB2 EVI2A FANCF FAS FBXL15 FCER1G FGFRL1 FGR FOXA1 FOXG1 FOXH1 FTO FXR1 GBA3 GIPC1 GLIS3 GLS2 GNMT GPM6A GPNMB GPR37L1 GRIN2B GRP GTF3C2 HLA-DOA HLA-G HMGCS1 HRK HS3ST3A1 HSPB8 KDELR2 LCORL LRPAP1 LSP1 MAN2A1 MFAP5 MGP MICAL2 MINDY1 MSC MTIF2 MYC NATD1 OARD1 PBX1 PIP5K1A PLCG2 POFUT3 PPL PTPN2 RAD17 RGS2 SLC5A6 SPATS2 ST3GAL6 STARD13 STARD3 TIMP1 TMBIM6 USP1 YY1 ZCCHC24 ZFYVE26

Column: NIHMS636733-supplement-1.xlsx-Supplementary_Table_7-Unnamed_53
Caption: We searched publically available databases, published reports, and our unpublished sequencing data (**Supplementary Table 1**)
Genes (119): ALAD ANP32B ANP32E APRT AQR ASAH1 ATAD2B ATG3 ATP6V0B ATP7B B4GALT4 BAAT BAX BIRC2 BLNK BNIP3L BRCA2 C1orf115 CAB39 CASZ1 CBX1 CCKAR CCNE1 CDKAL1 CDKN2C CEBPA CENPO CEP15 CEP55 CHMP2B CIRBP CKM CKS1B CNNM4 COBL COL1A2 COPS7B CPA2 CRCT1 CSPG4 CTDSP2 CXCL12 CXCL3 CXCR4 CXXC5 DAZAP2 DBN1 DCAF16 DMAC2L DNMT3B DUSP4 DUT DYNC1I1 EFNB2 EIF1B EIF3A EPHB4 EXOC5 FABP3 FADD FANCE FANCG FBN1 FBXO6 FCRL2 FHL2 FRMPD4 FSD1 FSHB FUT8 G6PD GALC GATA4 GLMN GLYAT GOT1 GPNMB GPR3 GPR45 GPRASP1 GSG1 GTF2B GTF2H5 GULP1 H1-0 HFE HMG20B HS3ST3B1 HSPG2 HTR1B IDNK IGFBP5 LDHA LTA4H MAGEF1 MMD MMP11 MRPL9 MUC3B MYCN NDRG1 PDK4 PMM1 PSCA PTPN3 PXDC1 RBMXL2 RERE RESF1 RNF6 SLC6A2 SSR1 STC1 TJP2 TMEM131 TOP1 XK YBX3 ZKSCAN1

Column: NIHMS636733-supplement-1.xlsx-Supplementary_Table_7-Unnamed_54
Caption: We searched publically available databases, published reports, and our unpublished sequencing data (**Supplementary Table 1**)
Genes (117): ALAS1 ANP32E ANXA13 AREG ARF1 ASB13 ATF3 ATG7 ATP5IF1 ATP6V1D ATPAF1 BATF3 BCAT2 BDH1 BIRC5 BPTF BTF3 BTG3 C5AR2 CARHSP1 CAT CCDC90B CCL16 CCN2 CCNE2 CDT1 CEBPD CENPW CHAC2 CHEK2 CKS2 CLCA2 CLEC16A COL15A1 COL19A1 COL3A1 CORO1A CPSF7 CRISP1 CSF2 CST7 CTNNA1 CXCL5 CYP1A1 CYP1B1 DARS1 DBI DCK DCPH1 DGLUCY DOK2 E2F1 E2F5 EGFR EGR3 EIF2B4 EPHX2 ERBB3 EXTL2 FANCL FBN2 FEZ2 FGF7 FKBP4 FKBP8 FRAS1 FXYD1 GABRB1 GABRB3 GDAP1 GLA GLB1L2 GLRX GPD2 GPR19 GPR35 GRIN2A GRM2 GULP1 GYPC HAAO HAUS3 HCRTR1 HELZ HMGCR HS6ST3 HTR1D IFI6 IFNGR1 JDP2 LOX LRPPRC MAN2A1 MATR3 MPZL1 MYD88 MYH7 MYL9 N4BP1 NALF2 OSBPL8 PLEKHF1 POGZ PSD3 REV3L RFC4 RRM2 S100A13 SIMC1 SUB1 SULT4A1 SYBU TNFSF10 TOP2A TOR1A TOR4A ZNF146

Column: NIHMS636733-supplement-1.xlsx-Supplementary_Table_7-Unnamed_55
Caption: We searched publically available databases, published reports, and our unpublished sequencing data (**Supplementary Table 1**)
Genes (115): ADGRG1 ADIRF ALDH18A1 ANXA13 AOC2 ARF4 ARHGDIA ASXL1 ATF5 ATP11B ATRIP ATXN10 AZIN1 BAZ2A BCKDHA BHMT BIVM BRD8 CA10 CCDC50 CCN2 CCNF CCR8 CD59 CDC34 CEL CENPA CEP55 CHIC2 CLDN16 CLN5 CLN8 CLPP COL2A1 COL4A1 CRABP2 CRYGS CSF2RA CSF3 CTSC CUL1 CYP1B1 CYP26A1 DDAH1 DDB2 DDOST DDT DMXL1 E2F6 EAF2 EIF2S3 EIF3H ENPEP ETNK1 ETV5 FANCM FCGRT FGF9 FKBP10 FKBP1A FKBP6 FLNB FLT1 G6PC2 GABRA6 GABRD GAP43 GCNT3 GFRA1 GMFB GPR37 GRIP2 GRK5 GRM2 HAS2 HBA2 HCN2 HDLBP HEY2 HIC2 HMGCR HSD17B11 HSPA4L HYAL4 IGIP IL10 IPO7 LATS2 LYRM9 MAFF MAL MARCKS MIA3 MIMS2 MXI1 MYO19 MYO5C NCF2 NCK1 NMT1 PAICS POLG PPARG PTPN14 RPIA S100P SEC62 TBCA TERT TIPARP TNFSF13 TOP2B U2AF2 UQCC2 ZNF185

Column: NIHMS636733-supplement-1.xlsx-Supplementary_Table_7-Unnamed_56
Caption: We searched publically available databases, published reports, and our unpublished sequencing data (**Supplementary Table 1**)
Genes (117): AGO1 ALDH1A1 AOC2 AP1G2 ARFGAP2 ARHGEF2 ATAD3A ATG2A ATP5MC1 ATRNL1 AZIN1 BAD BAZ2B BCKDHB BLOC1S1 BMP2 BUB1 BUB3 C6orf136 C6orf62 CACNA1A CCNK CD302 CD70 CDC23 CDK18 CENPE CEP290 CHAF1A CHN1 CLDN8 CLOCK CMTM3 COL4A2 COL5A2 COQ3 CREM CRISP2 CSF3 CSNK1E CTNNA2 CXCL12 CXCR4 CXXC5 CYP4F11 DBNDD1 DDX11 DDX18 DEPTOR DKK1 DNTT E2F5 EED EIF4H ELOVL2 EPAS1 EVX1 EXOSC10 FEN1 FGF9 FKBP11 FLI1 FNDC8 FOXC1 FXR2 GAD1 GADD45G GALNT16 GCC1 GDF10 GNB1 GNL2 GPRC5B GPX2 GRM4 GSTCD GUCD1 HBEGF HDLBP HEBP2 HHLA1 HINFP HNRNPA2B1 HSPA8 HSPB8 HTR1B IFI44L IL12B JMY KLF4 LEPR MAP2K1 MCL1 MED6 MPV17 MYC NAP1L1 NCK2 NEDD4 NOC3L NPC2 PAM PLEKHS1 PRP4K PSD3 PTPN21 RPL39L RWDD1 SAT1 SEMA6B TCEAL1 TIMP2 TMCO6 TOP2B TPGS2 UBE2G1 USP13

Column: NIHMS636733-supplement-1.xlsx-Supplementary_Table_7-Unnamed_57
Caption: We searched publically available databases, published reports, and our unpublished sequencing data (**Supplementary Table 1**)
Genes (117): ALDH4A1 AP1G1 AP3B1 ARFIP2 ARID4B ATAD3B ATOX1 ATP5MC3 ATXN7 BAK1 BARD1 BBS7 BCKDK BLVRB BORA BUB1B C3orf70 CACTIN CADM4 CADPS2 CCN1 CCNT1 CD55 CD9 CDKN1B CDKN2D CENPF CEP57 CHEK1 CIITA CLIC3 CMTM7 COASY COL5A2 COL5A3 CRIP2 CSN2 CSNK1G2 CTNNBL1 CXCL1 CYB5R2 CYP4F22 CYTL1 DBNDD2 DECR1 DENND5A DLGAP4 E2F6 EEF1AKMT3 ELL EMC8 EMP3 ENAH ENO2 ERAP1 F11 FGFR3 FLII FMO3 FOXD1 FRK FXYD4 G0S2 GABRA6 GADD45A GAS1 GDF2 GFRA2 GJA10 GJB4 GNL3 GOLGA4 GPX8 GRIA2 GRM8 H2AC13 H3C1 HABP2 HLA-DMB HNRNPC HOXD11 HSPA4L HTR1D IDUA IFI16 IFIT1 IFNA17 IL12RB1 JUNB KMO LHX9 MAPRE1 MDH1 MRPS30 NAMPT NCOA3 NEK7 NHERF2 NLRP1 NOX1 NPR2 PGK1 PRUNE1 PTPN21 RAB18 SDF4 SDHAF4 SEMA3C SFMBT1 SPRING1 TIMM17A TM9SF4 TMPRSS3 UBA1 URI1 VAV2 VCAN

Column: NIHMS636733-supplement-1.xlsx-Supplementary_Table_7-Unnamed_58
Caption: We searched publically available databases, published reports, and our unpublished sequencing data (**Supplementary Table 1**)
Genes (113): ALDH5A1 ANOS1 AP1G2 AP3S1 ARFRP1 ARL2 ATG3 ATP5F1D ATP5ME AVPI1 BAX BAZ1B BCL2 BCL2A1 BPHL BRCA1 BUB3 C1D CALD1 CAND2 CDC25A CDH1 CDR2L CENPC CENPN CEP76 CHORDC1 CLP1 CNGB1 CNN3 COL17A1 COL6A1 COX5B CPB1 CSGALNACT2 CSNK2B CTNNA2 CTSL CXCL2 DAAM2 DDIT3 DECR1 DEGS2 DEXI DGLUCY DLC1 DLGAP5 DUSP4 EAF2 ECHDC2 ELMO1 ENDOD1 EPB41L2 EPHA2 ERVMER34-1 F12 FAM241A FIGN FLOT2 FRAT2 FSTL1 GAB2 GABRA1 GABRR1 GADD45G GAK GATAD2B GJA4 GLIPR1 GMIP GNAQ GOLGA8A GOLT1B GRIK2 GSDMC HAL HHIPL2 HNRNPU HPN HRK HSD11B1 HYAL1 IBSP IFIT2 IGFBP2 IL13RA1 IL2RG KRAS LIX1 MBTPS1 MTO1 NDRG1 NOCT NPTX1 NUP88 ODR4 OPA1 PNP PSMB4 PTPRK RARG SERINC1 SERPINB8 SMCP SPRED2 TMCC1 TMT1A TNFAIP3 TOP2A UBE2C UTP25 VPS45 YWHAZ

Column: NIHMS636733-supplement-1.xlsx-Supplementary_Table_7-Unnamed_59
Caption: We searched publically available databases, published reports, and our unpublished sequencing data (**Supplementary Table 1**)
Genes (117): ALDH6A1 AP3B1 APBA1 ARHGEF7 ARL6IP4 ATG7 ATP5MF ATR AZI2 BCAT2 BCKDHA BCL2A1 BCL3 BRD7 BTD BZW1 CAMKK2 CAMTA1 CAPN7 CCDC71L CCZ1 CDC42 CDK12 CEMIP2 CENPQ CEP350 CFH CHMP7 CLTC CNR2 COL12A1 COL4A1 COL6A2 COMMD4 CRABP1 CRABP2 CTNND1 CTNND2 CXCL1 CXCL2 CXCL3 DAPK1 DDIT4 DECR2 DFFA DHRS2 DKC1 DLG5 DNASE1L1 EBNA1BP2 EDN1 EFHC1 ENSA EPB41L4B ERAL1 ETFDH ETV5 FGL1 FOXO1 FOXO4 FXYD1 GABRA3 GABRR2 GALNT3 GCH1 GFOD1 GHR GLS2 GNAT3 GNB5 GPATCH2 GPER1 GPN1 GRM5 GTF2H1 GTF2IRD1 HINFP HKDC1 HS3ST3A1 HSD11B1 HSD17B2 HTR1B IDI1 IDUA IFNA13 IGSF1 IHH IL16 IL7R ILF2 KCNE1 KCNK1 KRT85 MDH1 MKI67 MXI1 NCAPD2 NFIL3 NRXN3 NUAK1 OPN1SW PABPC1 PDHX PRPF40A PSMD4 RBL2 RERE SERP1 SLC31A2 SMIM14 SOCS7 SSRP1 TNFRSF12A TPD52L1 USP1 ZBTB7A ZMYND11

Column: NIHMS636733-supplement-1.xlsx-Supplementary_Table_7-Unnamed_60
Caption: We searched publically available databases, published reports, and our unpublished sequencing data (**Supplementary Table 1**)
Genes (115): ALDH9A1 AP3S1 APC ARID4A ARMCX2 ATOX1 ATXN1 AURKAIP1 B3GALT6 BCKDHA BCKDHB BCL2L1 BCL6 BRD8 C1QTNF1 C1R C9orf40 CAP2 CAPN13 CAPRIN1 CD22 CDCP1 CDK19 CEP55 CEP57 CFTR CLTCL1 CNTFR COL1A2 COL4A5 CORO1A COTL1 CRABP2 CSE1L CUL7 CXCL10 CXCL3 CXCL5 CYBRD1 DDIT4 DDX17 DENND2D DGKZ DHRS3 DNAJA1 DOK7 DPYD EFHD2 EIF2B3 ELAC1 EPB41L2 ESPL1 EXPH5 FAM13A FAM216A FAM219B FANCF FKBP2 FOXO4 FYN GALNT16 GATA1 GATA3 GBA3 GDE1 GINS3 GNA14 GNAZ GORASP2 GP1BB GREB1 GTF2H2 GUSB H2AC13 HDAC9 HEY1 HSD11B1 HSD17B2 HTR1E IGF2 IGFBP3 IL10RA IL12RB1 IL17RA IRAK1BP1 ITGA2 JMJD1C KCNMB2 KRT34 KRT9 MELK MORF4L2 MTURN NADSYN1 NDUFS8 NR4A1 NTAN1 P4HA2 PAFAH1B3 PAPSS2 PHIP RFX5 RGL1 RIN2 RNF144B SLC52A2 SMPDL3A SOX5 SSX2 STAP1 TNFRSF17 TRIB2 TSKU VCL ZYX

Column: NIHMS636733-supplement-1.xlsx-Supplementary_Table_7-Unnamed_61
Caption: We searched publically available databases, published reports, and our unpublished sequencing data (**Supplementary Table 1**)
Genes (114): ALG3 APEX1 ARL1 ARMCX4 ATP11B ATP5MJ AURKAIP1 AZU1 BAD BCKDHB BCS1L BIN2 BIRC6 BTBD3 C1S CA12 CAPS CARTPT CBX1 CD82 CELF1 CEP85 CERS6 CETN3 CHD4 CHRNE CNBP COBL COL3A1 COL5A2 COLGALT1 CRABP2 CREB3L1 CREBZF CSRP2 CUL9 CXCL2 CXCL5 CYP4F8 CYRIA CYSRT1 DAAM1 DDX3X DDX43 DENND5A DHX9 DOCK1 DOK7 DPYSL2 DSCAM EGLN3 EIF4EBP1 ELF2 EPPIN ETS2 FABP5 FAM169A FLT3LG FOS GALK2 GALNT3 GAS1 GCKR GDPD2 GLDC GNAI1 GNMT GP1BA GP6 GRIA1 GTF2H3 GTF3C3 H2BC9 HCK HERC6 HRG HTR7 ID2 IFI44L IFNA7 IGF2R IGFBP3 IL18R1 INHBA INPP5D IRF2 KCNH8 KCNQ3 KDM5B LAMB3 LARP6 MEST MXI1 NAMPT NONO NSG2 NUP133 OSER1 P4HA1 PALLD PBX3 PCBD1 PICALM RNF139 RNF144B RPP30 S1PR3 SPAG1 TCTN3 TEP1 TRAM1 TTC9 TUBB2B USB1

Column: NIHMS636733-supplement-1.xlsx-Supplementary_Table_7-Unnamed_62
Caption: We searched publically available databases, published reports, and our unpublished sequencing data (**Supplementary Table 1**)
Genes (113): ADGRB2 ALG5 API5 APOBEC1 ARL6IP5 ARPC3 ATP5F1D AZI2 B3GALNT2 BCKDK BDH1 BLK BLVRB BUB1 C4A CACYBP CASP10 CAV1 CBX3 CDH18 CENPV CFAP20 CGNL1 CHAF1A CHMP3 CHRM3 CIAO1 CNTRL COL2A1 COL4A1 COPS4 CREM CRIP2 CRYAB CTNNA1 CXCL3 CXCR4 CYBA CYRIA DAB2 DCAF13 DENR DICER1 DIMT1 DNMT3A DSN1 DUSP2 DUSP7 EHBP1L1 ELOVL6 EPM2A FAM89B FANCA FRAT2 FXYD2 GAREM1 GAS7 GATAD2B GCKR GGA1 GIP GLRX GNB1 GNL2 GPR17 GRAMD1A GRIN2A GRIP2 GSE1 GTF2H4 H2AC18 HGS HIC2 HIRA HPCAL4 HSD17B2 IFNA16 IFNA8 IL10RA IL13RA2 IL19 IL1A ISL1 ITIH2 IVL KBTBD11 LDHAL6A LMO4 LONP2 MRPL3 NAP1L1 NDRG1 NQO1 PABPC4 PAIP1 PDCD10 PDK3 PDXK PLXNA1 RBM48 RNF213 RNF43 SASH1 SCD SMIM5 SSX3 TGFA TMEM245 TMEM45A TMPRSS11D TUFT1 UGGT1 ZHX2

Column: NIHMS636733-supplement-1.xlsx-Supplementary_Table_7-Unnamed_63
Caption: We searched publically available databases, published reports, and our unpublished sequencing data (**Supplementary Table 1**)
Genes (111): ADGRL3 ALKBH1 APOBEC3C ARPC4 ATP5MC1 B3GAT3 B3GLCT BAP1 BCL2 BID BLZF1 BMP2K BUB1B C1D C4BPA CAB39 CABIN1 CALR CASP3 CAV2 CCDC6 CDK5R1 CHAF1B CHGA CHMP5 CITED2 CKMT2 CLDN18 CMKLR2 COL1A1 COLEC10 COX17 CRK CSRP3 CSTF3 CTSC CXCL14 CYP1B1 CYP27B1 CYP2D6 DCBLD2 DCUN1D2 DEPTOR DIS3 DKK1 DNPEP DYNLT3 E2F2 E2F4 E2F8 ELL2 ERAP1 ETNK1 FANCI FBXL14 FBXO3 FLII FTO GAMT GCA GIPC1 GMIP GNA14 GNGT2 GPATCH4 GPR19 GPRC5C GSPT2 GTF2H5 H1-2 H2BC21 HBZ HCCS HID1 HIF3A HMGN3 HYAL4 IGFBP3 IGSF1 IL17RB IL1R2 IL36R ITGB1BP2 ITGB6 ITGBL1 KIAA0586 KIF25 KIFAP3 KISS1R KLF3 KLK11 LGR4 MAP3K8 NASP NCSTN NFIL3 PAICS PAPSS1 PDCD4 PDE6D PGLS PHB2 PPFIA1 RPP40 RXRA SEMA3E STAM2 TIMP2 TNFRSF10D TXNDC5 VSNL1

Column: NIHMS636733-supplement-1.xlsx-Supplementary_Table_7-Unnamed_64
Caption: We searched publically available databases, published reports, and our unpublished sequencing data (**Supplementary Table 1**)
Genes (113): AMD1 APOBEC1 ARF6 ARPP19 ASF1B ATP5MC3 B3GNT5 BBIP1 BCL2A1 BIK BNIP3L BUB3 C1QBP C8B CAB39L CALCOCO1 CAMK2N2 CASS4 CBX7 CCN2 CCND2 CEACAM3 CHTOP CKAP2 CKB CKLF CKS2 CLIC2 COX6C CRABP2 CRIM1 CUL5 CXCR2 CYCS DAB2 DAGLB DBH DDAH2 DDIT3 DHX40 DLAT DLX2 DPY19L1 EFHD2 EFNB3 EHBP1L1 EIF3H ENO2 EVI2A FAH FCHSD2 FEV FKBP5 FNTA FTSJ1 GATM GDI2 GLDC GNAT2 GPR25 GPR4 GPR68 GPS2 GRIK5 GRK4 GSTA4 H2AC6 H2AX H2BC5 HCN2 HJURP HOMER2 HSPA13 IFI30 IGFBP2 IKZF1 IL1B IL21R IL7R ITGB7 JUN KCNA5 KIR3DL2 KLK12 KRT1 LBR LGALS3 LRP11 LRRN1 MAPK1 MPC1 MTCL2 NDUFS1 NME4 NOL3 PAM PDGFA PDHA1 PDHX PHLDA1 PMEPA1 PPP4R1 S1PR3 SALL4 SERF1A SHROOM3 SMIM7 SYCP1 TMEM59 TPSD1 TSPYL1 UAP1 VSTM4

Column: NIHMS636733-supplement-1.xlsx-Supplementary_Table_7-Unnamed_65
Caption: We searched publically available databases, published reports, and our unpublished sequencing data (**Supplementary Table 1**)
Genes (111): ACKR3 AMMECR1 ARC ARFGEF2 ARRB2 ATF1 ATP5ME B3GNT7 B4GALT4 BCL10 BCL2L1 BNIP3L BRAP BTBD1 CA2 CALML5 CAMTA1 CAPG CCDC28A CCNG2 CENPA CFAP53 CKS1B CLINT1 CLK4 CLPP CREBBP CRYGD CSN2 CTH CTSC CXADR DAP3 DAZAP1 DCBLD2 DDX3Y DEFB4A DEGS1 DLG1 DNAJC22 DR1 E2F6 EGR3 EIF2S1 EIF3I EIF4B EPAS1 EVI2B FERMT2 FOLR1 FOXN3 FUBP1 GALC GCFC2 GJB1 GNAI2 GNG11 GPD2 GPRIN1 GRIN2A GRK6 GSTZ1 H2AC8 H4C8 HEBP1 HELQ HHLA1 HMMR HOXA11 HSPA8 IFI44L IL13RA2 IL1R2 IL22RA1 IL5RA INSM1 JUNB KCNJ8 KDM8 KIF5B KLK7 KRT13 LIMS3 LYST MAPK6 MATN2 MGAT3 NDUFV2 NIBAN1 NPC2 OSMR PDIA4 PEG3 PERP PHLDA2 PMP22 PRCP PTGDR2 RHNO1 RSU1 SASH1 SCIN SLAMF7 SLC16A5 SRARP SYCP2 TNFAIP8 TTN UBE2J1 UPP1 YPEL1

Column: NIHMS636733-supplement-1.xlsx-Supplementary_Table_7-Unnamed_66
Caption: We searched publically available databases, published reports, and our unpublished sequencing data (**Supplementary Table 1**)
Genes (113): AMPD3 ARCN1 ARFIP1 ARSB ATF4 ATP5MF B4GALT5 BATF3 BCL2L11 BCO2 BSDC1 BTN2A1 CALU CAPN7 CASP8AP2 CAT CCDC13 CCDC51 CD2AP CENPI CKS2 CMPK2 CNBP CNOT7 CNTNAP3 COX5A CSDC2 CTNNAL1 CTNNB1 CTPS1 CTSS CYP21A2 DARS2 DCAF16 DCAF8 DDX6 DENND5B DERA DHRS9 DOCK1 DOK1 DUSP1 EEF1D EIF3B ELK3 ELOVL2 EMG1 EPHA1 FAIM FAS FGF1 FOSL2 FXR2 G3BP1 GAPVD1 GNAO1 GNMT GOLGA4 GON7 GPR6 GREB1 GUCY1B1 GUCY2C H2AC11 H2AJ H4C13 H4C9 HAS2 HIC1 HMGB1 HOXC8 HTR2A IFNA17 IL1R2 IL1RAPL1 IL2RG IL33R INPP5D ITGA2 JPT1 KCNA2 KDM2A KIF5C KLK8 KPNB1 KRT16 LAS1L MAGEA2 MEST MFAP2 MIMS2 NMI NRDC P4HA1 PDK1 PIAS4 PLIN2 PMPCB PPME1 PTGDR2 PTGS2 SAPCD1 SEMA3E SERPINE1 SETDB1 SLC22A23 SLC31A1 TEKT2 TNFRSF21 UBE2J1 UCK2 UTY ZBTB18

Column: NIHMS636733-supplement-1.xlsx-Supplementary_Table_7-Unnamed_67
Caption: We searched publically available databases, published reports, and our unpublished sequencing data (**Supplementary Table 1**)
Genes (110): ACKR3 ADGRG1 ANAPC1 ARFGEF2 ARHGAP11A ASAH1 ATG7 ATR BAZ2B BCS1L BEND4 BST1 CAP1 CASKIN2 CBR1 CBR3 CCDC163 CCN1 CCNB1IP1 CD44 CFP CLPTM1L CNR1 COBLL1 COL7A1 COMMD10 COX7B CSPG4 CTPS1 CXCL1 CYP26B1 DBF4 DCK DCLRE1C DEFA5 DHRS9 DHX29 DLG3 DSTN DUS1L DUSP11 EFR3A ELOVL5 EMP3 EOGT EPHA2 EPRS1 FAM13B FCMR FGF1 FOXJ3 FYN GABRE GCHFR GDAP1 GNAQ GPC3 GPR68 GPR83 GSG1L GZMB H1-0 HBA1 HEY1 HMGB2 HMGCS2 HNRNPR HOXB5 HPX IL23A IL33R IL6 INPP4A ITGB2 IVL JPT1 KCNJ14 KIT KNSTRN KRAS KRT1 KRT38 LEPROT MAGEA6 NCOA4 NCR3LG1 NUCB1 NUP153 P4HA1 P4HA2 PDS5A PLXNA2 PON2 PSAP PSMC3IP QKI R3HCC1L RAB5IF SERPINE2 SHROOM3 SLC29A3 SLC38A10 SLC3A2 TLE4 TMEM131L TMEM243 TST UFL1 VEGFA WNT2

Column: NIHMS636733-supplement-1.xlsx-Supplementary_Table_7-Unnamed_68
Caption: We searched publically available databases, published reports, and our unpublished sequencing data (**Supplementary Table 1**)
Genes (110): ANAPC10 ARHGAP11A ARHGAP25 ASB1 ATG9B ATP5MJ AURKAIP1 BAG1 BBS7 BDH1 BEND5 BICDL1 BTG1 C3orf70 CAD CAPN9 CASP8 CBX5 CCND1 CD14 CD46 CHI3L1 COLGALT1 COMT COPB2 COPS2 CP CPM CREB3 CST4 CXCL8 CXCR4 CXXC5 CYLD CYTH3 DAAM2 DCP2 DDX11 DDX18 DEFB4A DMTF1 DNAJC8 DUSP5 DYRK3 ECHDC2 ELOVL6 ELP2 EPHX1 ERGIC3 ETFB FBLN5 FKBP11 FUBP1 FZD5 GATM GCFC2 GFRA1 GNAS GPX3 GPX8 GRP GSDMA H2BC17 HAGH HCK HDAC7 HOXB9 HPR HPS1 HRH2 HUS1 IL23A IL2RG IL36R IL7 IPO5 ITM2B JAM2 KATNBL1 KCNMB1 KCNQ2 KLF10 KRT13 KRT4 LARP1 LIMCH1 LMAN1 MMP16 NDRG1 NET1 NUP205 PABPC1 PDIA5 PDK1 PGK1 POGZ PSEN1 PSME1 PSME3 RAF1 SGK1 SLC16A5 SNTB2 SNX9 TARS2 TMF1 UBALD1 UBE2H VAPA ZFP36

Column: NIHMS636733-supplement-1.xlsx-Supplementary_Table_7-Unnamed_69
Caption: We searched publically available databases, published reports, and our unpublished sequencing data (**Supplementary Table 1**)
Genes (107): ANAPC5 ARHGAP19 ARHGAP35 ASB16 ATP1B2 AZU1 BAHCC1 BCL11A BID BIRC2 CACNB1 CAPZA1 CARD14 CASP9 CCL28 CCNG2 CD302 CD58 CHRM2 COPS3 COPS4 COX7B CPEB4 CRYM CSE1L CTAG2 CYBA CYGB DAZAP1 DDB2 DDX39B DDX60 DEFB1 DEK DHRS9 DNAH9 DNAJB6 DND1 DUSP7 EEIG1 EFEMP1 EGLN1 ERO1A ESR1 ETNK1 F13A1 F2R FBXL4 FZR1 GABBR2 GALE GHR GM2A GNA13 GNAT2 GRB10 GSDMC GSPT2 HCN4 HDAC1 HECW1 HEY2 HK2 HPN HSPB6 HTRA1 IDI1 IFNA16 IL23A IL37 INHBA IPO7 ITPKA KHDC1 KLHL25 KRT15 KYAT3 LARP7 LFNG LIG1 LMO3 MAML2 NECAB2 NFE2L2 NFKB1 NR2C1 OAT PCBP2 PEX13 PIM2 PINK1 PLPP2 PTPN13 RAB1A RABGGTB RAPGEF2 SLC16A4 SLC22A23 SMIM14 SPATA7 SQLE TBC1D16 TOPBP1 USB1 VSIR WDR45 YPEL5

Column: NIHMS636733-supplement-1.xlsx-Supplementary_Table_7-Unnamed_70
Caption: We searched publically available databases, published reports, and our unpublished sequencing data (**Supplementary Table 1**)
Genes (106): ANGPT2 ARHGAP4 ARHGDIB ASCL2 ATP5F1C B3GALNT2 BAZ2A BCL2A1 BLVRA BMP8B C11orf21 C6orf120 CACNG3 CASP2 CAST CBARP CD81 CDC123 CHRM5 COPS8 COX5B CPD CRISP3 CSTB CTBS CTSW CXCL8 CYBB CYP2B6 DCUN1D5 DDIT3 DENND1B DENND1C DENND4B DHX9 DIRAS2 DNAJC17 DOCK4 DSTYK DYRK1A EFEMP2 EHF ETNK2 ETV5 FADS1 FADS2 G3BP1 GALK2 GALNT12 GNAS GNB2 GNL2 GPATCH2 GRB14 GSTA4 GUSB H2BC9 HECW1 HEXB HGS HHLA1 HPDL HSD11B1 HTR3A IBSP IFIT1 IL18R1 IL26 ITGA2 ITGB1BP1 KCNA10 KCNJ9 KIF25 KLRG1 KRT13 KRT16 LGALS7 LIG3 LNP1 LRCH4 MAP2 MCRIP2 MCUB NAXD NFKB2 NOCT NOTCH3 NR2F1 NR5A2 OSER1 PARP1 PCP4 PFKFB3 PIP5K1B PLK2 PRP4K PYGL RAB7A RCHY1 RPL14 SLC22A5 SLC29A3 SRPK1 ST8SIA4 TRIO TTK

Column: NIHMS636733-supplement-1.xlsx-Supplementary_Table_7-Unnamed_71
Caption: We searched publically available databases, published reports, and our unpublished sequencing data (**Supplementary Table 1**)
Genes (104): ADA2 ANP32A ARHGDIB ARHGEF1 ASH2L ATP5MC2 B3GAT3 BCCIP BCL3 BMPR1A BNIP3 C1QBP CACYBP CASP3 CBFB CBLB CCR5 CD200 CDC23 CHRNA3 COX6A1 CREBZF CRIPT CROT CSTF3 CUEDC1 CXCL14 CYFIP1 DAAM1 DDB2 DDX10 DENND2D DENND5A DICER1 DLAT DLGAP2 DNMT3B DUSP1 DYNC1I1 E2F3 EIF3A EMILIN2 EMSY F2RL1 FADS2 FADS3 FAM168A FBL FOLR1 GABARAP GAS2L1 GATA2 GPC4 GPR19 GPR37 GRB7 GRK6 H1-6 HARS2 HBEGF HGFAC HIPK2 HLA-DRB1 HR HTR7 HUS1 ID3 IFIT2 IL6 INHBA JAK3 KCNA2 KCNA3 KDM3A KIF1B KLF1 KREMEN2 KRT13 KRT4 LIG4 LRPAP1 MCUR1 MET NR2F2 NT5E OS9 PDLIM1 PFKFB4 PLOD1 PLSCR1 PNP PRR15L RARB RDH11 RELB RPL3 SLITRK6 SLX9 SMIM13 SNAI1 ST3GAL1 SYTL2 TBC1D31 TTLL5

Column: NIHMS636733-supplement-1.xlsx-Supplementary_Table_7-Unnamed_72
Caption: We searched publically available databases, published reports, and our unpublished sequencing data (**Supplementary Table 1**)
Genes (106): ACKR3 ADGRE1 ANTKMT ANXA1 ARHGEF1 ARID1A ATF4 ATP5MF BCL6 BCR BNIP3L BOD1L1 C4B C6orf62 CAD CBX3 CCDC160 CCHCR1 CD27 CD44 CDC7 CES1 CFAP410 CHRND COX7A1 CREG1 CRYZ CTPS1 CUL4B CYP1B1 DCTN5 DDX39A DDX6 DEPDC5 DKK1 DLGAP5 DNAJA4 DPY19L1 DUSP2 EAPP EIF4E2 EMC1 ESM1 FADS2 FAM174B FCMR FKBP1A FRAT1 GBE1 GCDH GCLM GPD2 GPX3 GSK3B GSR GSTZ1 H2BC11 H2BC3 H3C10 HAUS1 HCK HMGCL IER5L IFFO1 IFIT3 IFNA17 IHH IL13RA2 INSL4 ISG20 KCNA5 KCNAB3 KCNJ3 KLHDC3 KLKB1 KRT16 KRT36 LGALS7 LRRC40 LUZP2 MAD1L1 MAFB MGAT4C NTAQ1 NTRK3 NUP153 OSGIN2 PGK1 PLOD2 POLR2K PPP1R2 PRRC2C RECQL RIMS2 RMND1 RPL6 SMAD3 SOX4 SPDL1 TAGLN2 TENT5C TGFB1 TGFB2 TMEM52B TULP2 WHRN

Column: NIHMS636733-supplement-1.xlsx-Supplementary_Table_7-Unnamed_73
Caption: We searched publically available databases, published reports, and our unpublished sequencing data (**Supplementary Table 1**)
Genes (106): ANXA4 ARHGEF18 ARIH2 ATF6 ATP6V0B B3GNT7 BDH1 BGLAP BRINP2 BSDC1 CALM2 CCDC68 CCL20 CCN1 CCNG2 CD37 CD83 CDH13 CFB CLCF1 COX7A2 CPLANE1 CRYZL1 CSPP1 CSRP3 CT55 CTSC CXADR DCAF1 DCTPP1 DEK DEPDC1 DGCR6L DHX33 DNAAF11 DNAJB14 DNM3 DNMT1 DUSP14 EBP EEF1E1 ELF5 ELP1 ENO2 ETS1 FANCF FAR2 FKBP4 FRAT2 GCFC2 GCH1 GJA5 GJB5 GPATCH2L GPER1 GTF2B GTF2F1 GTF3C1 H2BC15 H3C1 H4C8 HCN2 HIC1 HMGN3 IFRD1 IFRD2 IGFBP2 IL33R IL38 INSL5 ITGA2 KCNC2 KCNQ3 KIF5C KRT13 KRT38 KYAT3 LMO1 LY6D MAD2L1 MAGEA8 MAGEH1 MOSPD1 MTURN OTULINL PAK5 PCNA PEG3 PHB2 PLIN2 PPIB PPP2R5C PRKCD R3HCC1L RABGAP1 RIPK2 RPL8 S100A14 SAMM50 SNTB2 SPARC TBC1D8 TGFBR1 TLE1 WASHC5 YARS2

Column: NIHMS636733-supplement-1.xlsx-Supplementary_Table_7-Unnamed_74
Caption: We searched publically available databases, published reports, and our unpublished sequencing data (**Supplementary Table 1**)
Genes (109): ADGRG1 ANXA7 ARHGEF2 ARNT ATF7 ATP6V0C B4GALT5 BDP1 BID BTAF1 C6 CA5A CALR CBARP CCDC80 CCNA2 CCNB1IP1 CD40 CD44 CDH19 CDK14 CFH CLCN1 COX7B CSE1L CSTF2 CTTNBP2 CXCL1 CYP2C18 CYS1 DAB2 DEPDC1B DERL1 DLX6 DMWD DNAJC16 DNMBP DPP3 DUSP3 EDEM3 EGFR EIF4E ENO1 ENPP1 ETV4 FAM89B FARP1 FERMT2 FKBP1B FLNA FNDC3B GALNT6 GFPT1 GLRX GMPR GTF2E1 GTF2IRD1 GYPC HIC2 HLA-DPB1 HMGN4 HOXC11 HPGD HPR HSPA4L IGFBP3 IGFBP4 IKBKE IL13RA1 IL1R1 ITGA2 ITIH5 ITPKA KCNJ14 KDM4D KIF1B KIR2DL3 KRT16 KRT4 LAIR2 LRIF1 LTBP1 MAD2L2 MAGIX MAML3 MAP1B MAP7 NACC2 PCDH18 PERP PHF3 PIM2 PLOD2 PRDM1 PRKCI PROS1 RABIF RNF34 RPS2 SAA1 SEC23A SPATA7 SPOCK1 TERT TNC TNF TRIQK ZFP64 ZMYND10

Column: NIHMS636733-supplement-1.xlsx-Supplementary_Table_7-Unnamed_75
Caption: We searched publically available databases, published reports, and our unpublished sequencing data (**Supplementary Table 1**)
Genes (105): AP2M1 ARHGEF39 ARHGEF6 ARPC2 ATG12 ATP6V0D1 BEND3 BLVRB BTBD19 CA5B CAPZA1 CCNB1 CCNE1 CD44 CD69 CDK2 CGREF1 CNGB3 COX7C CSTF3 CTCF CXCL2 CXCL8 CYCS CYP2C19 DBP DCTN2 DENND2B DHFR DIAPH3 DNAJC3 DOCK4 DPT DTL DUSP5 DXO EEF1D EIF4A2 ELF4 ENPP4 ERO1A EVI2A FCHO1 FGB FGFBP2 FLRT3 FNTA GAB2 GALNT7 GCFC2 GH1 GM2A GORASP2 GREB1 GTF3C1 GTPBP6 HIF3A HLTF HMMR HOXC8 HSD3B2 HSPB8 IBSP IDNK IL17RC IL20 IL24 INPP4A ITGB2 KCNC1 KCND1 KCNJ16 KIF25 KIF2A KRT4 LAG3 LAPTM5 LGALS7 LY86 LYAR MAML3 MAOA MAP2 MBD1 MEF2C MOSMO NAV1 NCR3LG1 PDGFRA PGD PHKA2 PKM PPFIA4 PRKDC PRRC2B RBFOX2 S100A1 S1PR1 SAMM50 SEC62 SOS1 SPTSSB TIMP2 TRIM45 ZNF165

Column: NIHMS636733-supplement-1.xlsx-Supplementary_Table_7-Unnamed_76
Caption: We searched publically available databases, published reports, and our unpublished sequencing data (**Supplementary Table 1**)
Genes (107): AP3B1 ARID1A ARPC3 ATM ATP6V1F BAG1 BID BMP2K BTD CA5A CAD CADM1 CCNB2 CCNE2 CCNYL1 CD53 CD7 CDKN1B CDV3 CNGA1 CNTN2 COX8A CTNNA1 CTPS1 CXCL3 CYP4X1 DBF4B DCAF16 DDR1 DHRS11 DKC1 DOT1L DPYS DSC3 DTYMK DUSP4 EFNA1 EGR1 ELL EMG1 EP400 ERRFI1 FAM120C FGFR3 FGFRL1 FSCN1 FUT8 GATM GCC2 GK GNAI1 GPR3 GTF2I H4C8 HBS1L HCLS1 HDLBP HSF1 HSPA12A HSPA5 HTR1D IAPP IFRD2 INO80B INPP5D INSIG2 IRS1 ITGBL1 KCNC2 KCNF1 KCNK15 KDM6A KIF2C KLF8 LCN2 LDB3 LGALS9 LILRA6 LURAP1L MAB21L1 MAP2 MAP2K4 MAP2K6 MBD2 MLLT6 NRCAM PDK4 PHACTR2 PIGC PPP1R15A PRRG2 PRSS8 PTPN6 RBM8A SCML2 SETDB1 SFTPB SLAMF7 STX3 SYTL2 TAGLN TMT1A TNFRSF12A TRIM52 VPS35L ZNG1A ZNRF4

Column: NIHMS636733-supplement-1.xlsx-Supplementary_Table_7-Unnamed_77
Caption: We searched publically available databases, published reports, and our unpublished sequencing data (**Supplementary Table 1**)
Genes (106): AGO3 APBA2 ARIH2 ARPC4 ATP1A2 ATP6V1G1 BAHCC1 BIN2 BNIP3L BTF3L4 C18orf32 CA5B CAPN7 CASP2 CBX5 CCNC CCPG1 CD274 CD63 CD72 CEBPD CEP57 COL11A2 COL18A1 CPT1A CTR9 CXCL14 CXCL5 CYSRT1 DCUN1D1 DDIT4 DDR2 DDX51 DHX9 DKK3 DRG2 DSN1 DTNB DUSP6 E2F3 EGR2 EP300 EPRS1 EPS8 FCRLA FHL1 FHL2 FKBP5 FTSJ1 G6PD GIMAP6 GK3 GMFG GNE GTF2A2 GULP1 H4C9 HDAC1 HDAC5 HERPUD1 HSPA1L HSPA2 ICAM2 ID2 IL13RA1 IRAK2 IRS2 ISG20L2 KCNE3 KCNH2 KCNJ14 KCNK3 KCNN1 KIF21B KLC1 KRT38 LHCGR LILRB1 LIMD2 MAD2L1BP MAPK1 MBD3 MID1 MMP27 MORF4L2 MTSS2 NALF2 NRG1 PDPR PIR PLXNB1 PPP1R3C PSD3 PSMA2 RAF1 RPA1 SHC1 SHCBP1 SLC25A3 SLC31A1 TAF1A TCF7L2 TGFB2 UAP1 UBE2H ZPBP

Column: NIHMS636733-supplement-1.xlsx-Supplementary_Table_7-Unnamed_78
Caption: We searched publically available databases, published reports, and our unpublished sequencing data (**Supplementary Table 1**)
Genes (103): APEH ARNT ASF1A ATP5F1B AXL BCCIP BMP8B BOP1 BTRC CAPS CASP8 CCNE2 CD55 CD69 CD86 CDC14A CELSR2 CEP83 CETN2 COL6A1 COX5B CRAT CUL2 CXCL6 DAB2 DDHD1 DDX11 DENND1C DEPTOR DIAPH3 DONSON DTX2 DUOXA2 DYNC1I1 EBNA1BP2 EGR3 EHF EIF4B EPS15 ERI3 EXOSC2 FAM174B FEZ1 FKBP4 FLVCR2 FZD6 GALNT6 GLRX2 GNPDA1 GPA33 GPR37 H2AZ2 HDGFL3 HGSNAT HHEX HLA-DQB1 HSPA4L HSPA6 ID4 IFI27 IFNA10 IL17RC ISLR ITK KAZN KCNK10 KCNK15 KCNK5 KIF21B KIR2DL1 KPNB1 LAIR1 LIN7B LUM LY6D MACF1 MAFF MAPK9 MBD4 MCEMP1 MPI MPZL2 MRPL19 MUC5AC NRIP1 PHACTR3 PITPNC1 PNN PRPSAP1 PSMA3 PTGFRN RPL12 RPL17 SIRPA SLC17A7 SLC25A5 SLC37A4 TAF9 TGFB2 TGFBI TMEM245 UCK2 YPEL2

Column: NIHMS636733-supplement-1.xlsx-Supplementary_Table_7-Unnamed_79
Caption: We searched publically available databases, published reports, and our unpublished sequencing data (**Supplementary Table 1**)
Genes (104): API5 ARPC2 ASH2L ATP5F1C BCL11A BNIP3L BRAP BUB3 CAB39 CASP3 CASQ1 CCDC6 CCNF CD82 CDC40 CDC42EP3 CDH3 CETN3 CGGBP1 COMT CP CRLF3 CUL4A CYB5B DAPK1 DDX17 DGKA DHRS13 DKK1 DPH3 DUSP21 ECHS1 EFCAB6 EHD1 EHMT2 ELL2 EML1 ERBB2 ETV6 FADD FBP1 FKBP1A FLAD1 FLNB FOSL1 G3BP1 GATA6 GOSR1 GOT1 GRAMD2B H1-0 H4C8 HIP1R HMGB1 HMGB2 HNF1B HOXB3 IDH1 IFI35 IFI44 IFNA7 IL26 IL7 ITGBL1 KALRN KCNK6 KCNK7 KCNQ1 KIF24 KIF5A KIR2DL5A KLF3 LANCL1 LATS1 LYPD3 MAFB MAFG MAPT MBD5 MRPS11 MRPS18B MX1 NAP1L2 NRXN1 PLA2G4A PLEKHA6 POFUT1 PSMB2 PTGS2 RBPJ RPS19 S100A10 SHFL SLC12A2 SLC31A1 SLC38A2 SLCO1A2 SYNE3 TCEAL4 TIMP3 TLE1 VDAC1 WHRN YPEL3
